Paper: PMC3691107
Gene lists read by software from the paper's tables and supplementary files (Rummagene). Names were converted to human gene symbols, whatever the organism studied; row order is not kept.

Column: v1.xml-Table_3-Unnamed_0
Genes (10): TGFBR3, CALCR, CSF1R, LEP, SOST, MEPE, PTN, FGFR2, GNRH2, KL

Column: v1.xml-Table_4-Unnamed_0
Genes (5): PAX7, DLX5, DVL2, WNT4, CYP11B1
